Paper: PMC11607434
Gene lists read by software from the paper's tables and supplementary files (Rummagene). Names were converted to human gene symbols, whatever the organism studied; row order is not kept.

Column: 41598_2024_Article_81061.nxml-Table_1-Symbol
Genes (25): ADAMTS1, AFP, ALB, BMP1, CDH1, CDH2, COL18A1, COL1A1, COL1A2, COL3A1, COL5A1, COL5A2, COLEC12, DBI, ENPP2, F5, GPX3, GSN, HSPG2, LOX, MAN1A1, PTGDS, SOD1, TF, TIMP2

Column: 41598_2024_Article_81061.nxml-Table_2-Gene_symbol
Genes (32): ACADVL, ACVRL1, ADAR, AHCY, ALDH18A1, CALR, CDH1, CDH2, COL11A1, COL1A1, COL1A2, COL5A1, CTBP1, DHCR7, DLD, EP300, F5, GOT2, GPX4, HSPG2, LRP1, MAP2K1, MAPK1, NSDHL, PDHA1, PDHB, POR, SOD1, SOD2, TGFBR1, TGFBR2, TIMP2

Column: 41598_2024_81061_MOESM2_ESM.xlsx-Supplementary_Table_S2-Target_Gene
Genes (1120): AAMP, ABCA1, ABL1, ACIN1, ACP2, ACTB, ACTG1, ACTG2, ACTN4, ACTR1A, ACTR3, ACVR1, ADAMTS1, ADAMTS9, ADGRA2, ADGRL2, ADIPOR2, ADM, ADNP, AGPAT1, AHNAK, AHSA1, AIFM1, AKAP8L, AKIRIN2, ALAS1, ALDH18A1, ALDH1A1, ALDOA, ANAPC16, ANKRD1, ANKRD10, ANP32A, ANP32B, ANP32E, ANXA2, ANXA7, AP1G1, AP2M1, AP3D1, APLP2, APOA2, APOM, APP, AQP1, AQP3, ARCN1, ARF1, ARF6, ARGLU1, ARHGDIA, ARHGDIB, ARHGEF3, ARID1A, ARID5B, ARIH1, ARL2BP, ARL5B, ARL6IP1, ARMCX1, ARMCX2, ARNT, ARPC1A, ARPC1B, ASXL1, ATF3, ATF4, ATF5, ATP13A3, ATP1B1, ATP1B3, ATP2A2, ATP2B4, ATP5F1A, ATP5F1B, ATP5F1E, ATP5MC2, ATP5MC3, ATP5PB, ATP5PF, ATXN10, ATXN2L, AUP1, AZIN1, B3GNT2, B4GALT3, BACH1, BAG3, BAMBI, BASP1, BAX, BAZ1B, BCAS2, BCL2L1, BCL6, BCL6B, BCLAF1, BEX1, BEX3, BEX4, BIN1, BKGD, BLCAP, BLTP2, BMP2, BMP4, BNC1, BRD2, BRPF3, BSDC1, BSG, BTF3, BTG1, C11orf58, C12orf75, C19orf53, C1orf198, C6orf62, CA2, CAB39, CALM1, CALR, CAMLG, CANX, CAP1, CAPN1, CAPNS1, CAPRIN1, CAV1, CAVIN2, CAVIN3, CCAR1, CCDC124, CCDC3, CCDC68, CCDC8, CCN1, CCN2, CCN4, CCNC, CCND1, CCND2, CCNG2, CCNI, CCNL1, CCT5, CCT6A, CD164, CD276, CD34, CD4, CD47, CD63, CD9, CDC25B, CDC26, CDC37, CDC42BPB, CDC42EP1, CDC42EP5, CDH11, CDKN1A, CDKN1B, CEBPB, CELF1, CEMIP2, CFL1, CFL2, CGA, CGGBP1, CGN, CHD2, CHD3, CHD4, CILP, CIRBP, CKB, CLIC4, CLINT1, CLK2, CLSTN1, CLTC, CNN1, COL12A1, COL15A1, COL1A1, COTL1, COX4I1, COX6A1, COX6B1, COX6C, COX7A2L, COX7B, COX7C, COX8A, COXFA4, CPNE1, CPSF6, CPSF7, CPVL, CRABP2, CRISPLD2, CRK, CRKL, CRYZ, CSDE1, CSE1L, CSGALNACT2, CSNK1D, CSNK1E, CSNK2A1, CSRP1, CSRP2, CTCF, CTDNEP1, CTDSP1, CTHRC1, CTNNA1, CTNNB1, CTNND1, CTSD, CTSH, CUEDC2, CXCL14, CXCR4, CXXC5, CYB5R3, CYCS, DACT1, DAPK1, DARS1, DCAF12, DCTD, DCTN6, DDAH1, DDB2, DDIT4, DDR1, DDX1, DDX17, DDX23, DDX3X, DDX3Y, DDX5, DEDD, DEK, DEPP1, DGAT1, DHRS3, DHX15, DHX38, DKK2, DNAJB4, DOCK1, DPP4, DPYS, DPYSL3, DUSP6, DUSP9, DVL3, DYNC1H1, DYNLL1, DYNLL2, EBP, ECH1, ECPAS, EDN1, EEF1A1, EEF1B2, EEF2, EFEMP1, EFHD2, EFNB1, EFNB2, EGFL6, EGFL7, EGLN3, EGR1, EHD1, EHD4, EIF1, EIF1AX, EIF1B, EIF2S2, EIF3A, EIF3D, EIF4A2, EIF4EBP2, EIF4G1, EIF4G2, EIF4G3, EIF5, EIF5A, ELF1, ELK3, ELL2, ELOB, ELOVL5, EMD, ENDOD1, ENG, ENO1, ENSA, EP300, EPAS1, EPB41, EPB41L2, EPHB4, EPHX1, EPS8, ERAL1, ERH, ERMAP, ERRFI1, ETF1, ETS2, EXT1, EZR, F3, FADS1, FADS2, FAF2, FAM193B, FAM20B, FAM3C, FARSA, FASTK, FAU, FBL, FBLIM1, FBLN1, FBLN2, FBRS, FBXL3, FBXL5, FBXO11, FCER1G, FDPS, FERMT2, FGFR3, FHL1, FKBP2, FLNA, FLRT2, FN1, FNBP1L, FNDC3A, FOS, FOXN3, FOXO3, FRG1, FSCN1, FTH1, FTL, FUBP1, FUCA2, FUS, FXYD6, FZD7, GADD45B, GAPDH, GAS1, GASK1B, GATA6, GBF1, GCLC, GCNT1, GDE1, GDI1, GDI2, GHITM, GIGYF1, GJA5, GLDC, GLG1, GNA12, GNA13, GNAI2, GNAI3, GNAQ, GNAS, GNB1, GNB2, GNG12, GNPAT, GNPNAT1, GOLGA3, GOLPH3, GOPC, GOT1, GPBP1, GPBP1L1, GPC3, GPX7, GRAMD1A, GRN, GSN, GSTA1, GTF2I, GTF3C6, GUK1, GUSB, H1-0, H1-10, H1-2, H2AZ1, H3-3A, H3-3B, HABP2, HACD2, HAND1, HBM, HBZ, HDGF, HDLBP, HERPUD1, HERPUD2, HEXIM1, HIBADH, HIF1A, HIGD1A, HIPK3, HLA-C, HLA-E, HMGA1, HMGB1, HMGB2, HMGCR, HMGN2, HMGN3, HMGN4, HNRNPA0, HNRNPA1, HNRNPA2B1, HNRNPA3, HNRNPC, HNRNPD, HNRNPF, HNRNPH1, HNRNPH3, HNRNPK, HNRNPL, HNRNPU, HNRNPUL1, HP1BP3, HSBP1, HSP90AA1, HSP90AB1, HSPA2, HSPA5, HSPA8, HSPA9, HSPB1, HSPD1, HSPG2, HTATSF1, HUWE1, ICAM1, ID1, ID3, ID4, IDI1, IER2, IER5, IFITM2, IGDCC4, IGF1R, IGF2, IGF2BP1, IGF2BP2, IGF2R, IGFBP3, IGFBP4, IGFBP5, ILF3, INF2, ING2, ING4, INHBA, INPPL1, INSIG2, IP6K2, IQSEC1, IRF2BP2, ISCU, ITCH, ITGA3, ITGB1, ITIH2, IWS1, JAG1, JTB, JUNB, KBTBD2, KDELR3, KDM2A, KDM3B, KDM5B, KDM5C, KDM6B, KHSRP, KIAA0319L, KIAA1217, KIRREL1, KLF3, KLF6, KPNB1, KRCC1, KRT18, KRT19, KRT8, LAPTM5, LATS2, LBH, LDB1, LDHA, LIFR, LMNA, LMO2, LRATD2, LRRC1, LRRC32, LRRC41, LRRC59, LSM14A, LSM14B, LTAP1, LTBP2, LTV1, LUC7L3, LY6E, LY96, LYN, LYPLA2, LZTS2, MACROH2A2, MAF, MAGEF1, MAL2, MANBAL, MANF, MAP4, MAP4K4, MAP7D1, MAPK6, MAPKAPK2, MAPRE1, MAPRE2, MARCKS, MARCKSL1, MAT1A, MAT2A, MATR3, MAZ, MBNL1, MCAM, MCM7, MDFI, MDH2, MDM2, MEF2A, MEST, METRNL, METTL9, MFAP4, MGAT1, MGST2, MID1IP1, MIF, MLF2, MMADHC, MORF4L1, MORF4L2, MOSPD1, MOV10, MPDU1, MRFAP1, MRPL17, MRPL37, MRPL47, MRPL51, MRPS18A, MRPS18B, MSL1, MTDH, MTIF3, MXD4, MXI1, MYC, MYH10, MYH9, MYL4, MYL6, MYLIP, NACA, NAP1L1, NARS1, NASP, NBR1, NDEL1, NDFIP1, NDRG1, NDUFV1, NEDD9, NEK7, NET1, NFATC2, NFE2L1, NFE2L2, NFYA, NHERF1, NHSL1, NIBAN2, NISCH, NLGN2, NOB1, NOLC1, NONO, NOP53, NOP56, NPM1, NPY, NR2F2, NR3C1, NRP1, NSA2, NT5C2, NT5DC2, NUCLEOLIN, NUDT4, NUS1, NUTF2, NXF1, NYNRIN, OAF, OAZ1, OCIAD1, OCLN, OGA, OGT, OLFML3, ORMDL3, OTUD5, OXSR1, P4HA1, P4HB, PABPC1, PABPC4, PABPN1, PAFAH1B1, PAFAH1B2, PAH, PALLD, PAN3, PBLD, PBX2, PCBP2, PCGF2, PCGF3, PCNP, PDGFA, PDGFRA, PDGFRB, PDHA1, PDLIM1, PDLIM5, PDLIM7, PEBP1, PEG10, PEG3, PELI1, PERP, PFKFB3, PFN1, PFN2, PGAM1, PGK1, PGLYRP2, PGM3, PGRMC2, PHB1, PHC2, PICALM, PIP4K2B, PKD2, PKIG, PLEC, PLEKHG3, PLEKHM2, PLK2, PLOD2, PLOD3, PLP2, PLPP3, PLSCR4, PLTP, PLXND1, PNRC2, POGZ, POLR2A, POR, PPIA, PPIB, PPIG, PPP1CA, PPP1CC, PPP1R10, PPP1R14B, PPP1R15B, PPP2CA, PPP3CB, PPP4R2, PPP4R3A, PPP6C, PPP6R2, PPP6R3, PRDX1, PRDX6, PRKAR1A, PRKCD, PRKCSH, PRNP, PRPF38B, PRRC1, PSMA7, PSMB1, PSMB3, PSMB5, PSMC3, PSMC4, PSMC5, PSMD4, PSMD8, PTBP1, PTMA, PTMS, PTP4A1, PTP4A3, PTPA, PTPRF, PUM1, PUM3, PXN, PYGL, QRICH1, RAB10, RAB13, RAB14, RAB1A, RAB1B, RAB2A, RAB5A, RAB7A, RAB9A, RACK1, RAD21, RAD23A, RAF1, RAI14, RALA, RAMP1, RAMP2, RAN, RANBP9, RAPGEF1, RARA, RBFOX2, RBM10, RBM12, RBM25, RBM3, RBM39, RBM5, RBM6, RBM8A, RBMS1, RBMX, RBP4, RCAN1, RCN1, RDH10, RDX, REEP3, REPIN1, RER1, RFTN1, RHEB, RHOB, RHOBTB1, RHOQ, RIN2, RING1, RIPOR1, RIT1, RNF10, RNF139, RNF146, RNF19A, RNF40, RNF7, RPL10, RPL11, RPL12, RPL13, RPL13A, RPL14, RPL15, RPL18, RPL18A, RPL21, RPL22, RPL22L1, RPL23, RPL26, RPL27A, RPL28, RPL3, RPL30, RPL31, RPL32, RPL34, RPL35, RPL35A, RPL36, RPL36AL, RPL37, RPL37A, RPL38, RPL4, RPL41, RPL6, RPL7, RPL7A, RPL8, RPLP0, RPLP1, RPLP2, RPN1, RPRD1B, RPS11, RPS12, RPS14, RPS15A, RPS16, RPS18, RPS19, RPS2, RPS20, RPS23, RPS24, RPS25, RPS26, RPS27, RPS27A, RPS27L, RPS29, RPS3, RPS3A, RPS4X, RPS5, RPS6, RPS6KA3, RPS7, RPS8, RPS9, RPSA, RSRC2, RTN4, RXRB, S100A10, S100A11, S100A14, SAFB, SBNO2, SCMH1, SCRN1, SDC1, SDC4, SDCBP2, SDF4, SEC11A, SEC16A, SEC23B, SEMA4C, SEMA6D, SERBP1, SERF2, SERINC1, SERINC3, SET, SETD5, SF3A1, SF3B2, SF3B4, SFPQ, SGCB, SGPL1, SH2B3, SH3D19, SHMT2, SKP1, SLC16A3, SLC17A5, SLC1A5, SLC20A1, SLC25A20, SLC25A3, SLC25A37, SLC25A5, SLC29A1, SLC2A3, SLC34A2, SLC35A4, SLC38A2, SLC39A7, SLC39A9, SLC3A1, SLC3A2, SLC40A1, SLC71A1, SLC7A7, SLIT2, SMAD3, SMAP2, SMC3, SMS, SNRPA, SNRPB, SNRPD2, SNRPD3, SNRPE, SNX17, SNX5, SNX9, SOD1, SOX4, SP1, SPAG7, SPART, SPIN1, SPRY2, SPTAN1, SPTBN2, SQSTM1, SREBF2, SRF, SRP9, SRRM1, SRRM2, SRSF1, SRSF10, SRSF2, SRSF3, SRSF4, SRSF5, SRSF6, SRSF7, SSBP3, ST6GAL1, STK24, STK38, STK40, STMN1, STMN2, STX12, SUB1, SULF2, SUMO2, SUPT5H, SUPT6H, SVBP, SVIL, SYNCRIP, SYNPO, TAB2, TACC1, TAF15, TAF1D, TAF7, TAGLN, TAGLN2, TARDBP, TBC1D23, TBCA, TCAF1, TCEAL4, TEAD1, TEAD2, TEAD3, TENT5C, TES, TFF1, TGFBR1, TGFBR3, TGIF2, TIA1, TIAL1, TIMP2, TJP1, TM4SF1, TM9SF4, TMBIM1, TMED10, TMEM126A, TMEM263, TMEM39A, TMEM41B, TMEM59, TMEM60, TMSB10, TMSB4X, TNFRSF21, TNKS2, TNPO1, TNS1, TOB1, TOB2, TOP1, TPI1, TPM1, TPM3, TPM4, TPRG1L, TPT1, TRA2A, TRA2B, TRAF7, TRAM2, TRAPPC3, TRIM24, TRIM28, TRIM8, TRMT112, TSC22D1, TSPAN13, TSPAN18, TSPAN9, TTC17, TTR, TTYH3, TUBA1B, TUBA1C, TUBB, TUBB2A, TUFM, TUG1, TXN, TXNDC15, TXNIP, U2AF1, U2AF2, UBA1, UBA52, UBAP2L, UBC, UBE2D3, UBE2E3, UBE2K, UBE2M, UBE2Q1, UBE2Q2, UBE3A, UBL3, UCP2, UGP2, UNC5B, UQCRC2, UQCRFS1, UROD, USF1, USP11, USP12, USP14, USP7, UTP3, VAMP2, VAPA, VCL, VDAC1, VDAC2, VEGFA, VEZF1, VGLL4, VIM, WAC, WASF2, WASL, WBP11, WDR1, WDR13, WDR46, WDR82, WEE1, WNK1, WSB1, WTAP, XBP1, XPO1, XRN2, YBX1, YES1, YME1L1, YTHDC1, YTHDF2, YTHDF3, YWHAB, YWHAE, YWHAQ, YY1, ZBTB4, ZC3H11A, ZFP36L2, ZFP91, ZFR, ZMYND11, ZNF146, ZNF395, ZNF512B, ZNF664, ZNHIT1

Column: 41598_2024_81061_MOESM3_ESM.pdf-3-Unnamed_0
Genes (10): ANO1, CLCN3, RBP1, RBP2, RBP4, SLC12A7, SLC19A2, SLC20A1, SLC4A1, SLC4A2
